Paper: PMC2917049
Source: Rummagene, which extracts columns of genes from supplementary tables. Genes are given as human symbols even where the study used another organism, and not in the table's order.

Column: v1.xml-Table_4-Gene
Genes (5): ERCC2, LIG1, MGMT, XPC, XRCC1
